Paper: PMC9561685
Source: Rummagene, which extracts columns of genes from supplementary tables. Genes are given as human symbols even where the study used another organism, and not in the table's order.

Column: mmc6.xlsx-Supp_table_5-Supplementary_Table_5_Respiratory_disease_related_corresponding_genes_to_EC-specific_mtCN-CpGs
Genes (622): ABCC1, ABCC5, ABCG2, ABI2, ABI3BP, ABL1, ABR, ACIN1, ACO2, ACTN4, ACVR2A, ACVRL1, ADAM19, ADARB2, ADCY1, ADCY8, ADGRF5, ADRB2, AFG1L, AGAP1, AGBL2, AGER, AGRN, AHNAK, AIFM2, AK5, AKAP12, AKT1, AKT2, ALDH1A2, ALDOA, ALDOC, AMPH, ANGPT1, ANKRD17, ANO3, ANTXR2, APLP2, ARAP2, ARHGAP15, ARHGAP42, ARHGEF10L, ARHGEF12, ARHGEF17, ARID4B, ARID5B, ASPH, ASXL2, ATE1, ATF6, ATF7IP, ATM, ATN1, ATP11A, ATP13A4, ATP1A2, ATP2B2, ATPSCKMT, ATRN, ATRNL1, ATXN1, AVEN, B2M, BAG6, BAHCC1, BCAR3, BCAS3, BCL10, BCL11A, BCL3, BCL6, BCLAF1, BLCAP, BMI1, BMP2, BMPER, BMPR2, BRCA2, BRINP1, CA8, CACTIN, CAMKK1, CAPRIN2, CASP8, CASS4, CAST, CBFA2T3, CBLB, CCDC85A, CCDC88C, CCN2, CD1D, CD34, CD81, CDC27, CDC42BPA, CDCA2, CDH12, CDH2, CDH4, CDK1, CDK14, CDK3, CDK6, CEMIP2, CEP192, CEP250, CEP350, CES2, CHD9, CLEC16A, CLIP2, CMKLR1, CNTN1, COL12A1, COL16A1, COL18A1, COL22A1, COL27A1, COL4A1, COL4A2, COMMD3-BMI1, COQ8B, CORO1C, CPEB1, CREBBP, CSGALNACT1, CSMD3, CSTA, CTNNB1, CTNNBL1, CTTNBP2NL, D2HGDH, DAXX, DCAF8, DCC, DCPS, DDHD1, DDR1, DGKB, DGLUCY, DICER1, DIP2A, DIP2B, DIP2C, DIPK1B, DIPK2A, DLG1, DLG2, DLG5, DLGAP1, DMPK, DNAAF5, DNAH2, DNAH5, DNER, DNHD1, DNMT3A, DOLK, DPP10, DPYD, DRAM1, DSE, DST, DUSP6, EBF3, EFCAB7, EGFR, EIF4G1, EIPR1, ELN, EMILIN2, EML4, ENAH, ENG, ENPP2, ENTREP2, EP300, EPAS1, EPHA6, EPHA7, EPHB2, ERBB2, ERBB4, ERICH1, ERRFI1, ESR2, EVC2, EXD2, EYA4, F2RL1, F3, FAM124B, FAM131A, FAM171B, FAM20A, FAN1, FANCD2, FANCF, FAP, FBXL7, FBXO16, FCRLA, FDFT1, FDXR, FGF2, FGF7, FGFR2, FGGY, FHIT, FHOD3, FLRT3, FLT1, FLT4, FOXO3, FPR3, FRMD3, FRMD4B, FRY, FSTL1, FTO, FXYD5, GAB2, GABRB3, GAK, GALE, GALNT13, GALNT16, GALNT2, GANAB, GDPD1, GGT1, GHR, GIMAP7, GLIS1, GNAQ, GNAS, GRIA1, GRIN2B, GRM1, GRM3, GSS, GTF2A1, GTF2I, GTF2IRD1, GTF3C3, GUCY1A1, HBS1L, HDAC9, HECW1, HECW2, HEG1, HEY2, HIVEP3, HOXA3, HRH2, HSPA2, HYAL4, HYCC1, ICA1, IFFO2, IFI30, IFI44L, IFNG, IFNGR1, IGF1R, IL1R1, IL7R, INO80D, INPP4B, INPPL1, INTS1, IPPK, IQSEC1, IRAK3, IRF2BPL, IRS2, ITGA2, ITPR1, ITPR2, ITSN1, JMY, KANSL3, KAZN, KCNN3, KDR, KHDC4, KIAA1671, KIF21A, KLF15, KLK10, KMT2A, KMT5B, KRAS, KSR2, KYNU, LAMA2, LATS2, LEF1, LEMD2, LEPR, LHFPL5, LIFR, LIMA1, LMCD1, LMO7, LMTK2, LONP2, LPL, LRCH3, LRIG3, LRRC49, LRRC8D, LRRK2, LTBP2, LYN, MACF1, MACROD2, MAG, MAGI2, MAK, MAML1, MAN2A1, MAP2K1, MAP2K4, MAP3K14, MAP3K4, MAP3K5, MAP4, MAP4K5, MARVELD2, MAST3, MAST4, MB21D2, MBD6, MBNL1, MCOLN1, MEF2C, MEGF9, MEIS1, MET, MFHAS1, MINK1, MKLN1, MLLT3, MMACHC, MOB1A, MOV10L1, MROH1, MRPL58, MRPS15, MTFR1L, MTUS1, MUC5B, MVD, MVP, MYCL, MYH1, MYH11, MYLIP, MYO10, MYO5B, MYO9A, MYT1L, NAB1, NALCN, NAV2, NBEA, NCAM1, NCOA6, NCOR2, NEDD4L, NEFH, NEK9, NEMF, NEO1, NF1, NFASC, NFE2, NFIB, NHEJ1, NKX2-1, NME9, NOX4, NPAS3, NPEPPS, NPHP4, NR1D2, NR3C1, NR6A1, NRCAM, NRXN1, NRXN3, NTM, NTNG1, NTRK2, NTRK3, NUBPL, NUP133, NUP155, ODF2, ONECUT2, OPCML, ORMDL3, P4HA2, PAPOLG, PARD3B, PATL1, PAX1, PAX7, PBX3, PCDH15, PCDH17, PCDH7, PCK1, PCNT, PDE1C, PDE3A, PEX14, PFKFB2, PHTF2, PIEZO2, PIK3R1, PIKFYVE, PIP4K2A, PIP5K1C, PKD1L2, PKN1, PLCE1, PLEC, PLEKHA6, PLS1, POLR3B, PON3, POU6F2, PPM1E, PPP1R12C, PPP1R9A, PPP6R3, PRC1, PRICKLE1, PRKCA, PRKCB, PRKCSH, PRKG1, PRLR, PSMD5, PTGS2, PTK7, PTPN14, PTPRC, PTPRE, PTPRF, PTPRN2, PTPRS, PUM3, QSOX2, RADIL, RAG1, RAI1, RAPGEF4, RAPGEF6, RARB, RBM24, RCE1, REEP3, RFX1, RGL1, RGS4, RHBDD1, RNF213, RNF43, ROBO1, ROR1, ROS1, RPL27, RPS6KA2, RSRP1, RTN2, RTTN, RUNX1, RYK, SCG2, SEMA3A, SEMA4D, SEMA6A, SEMA6D, SETBP1, SFSWAP, SGCZ, SGIP1, SHANK2, SHROOM3, SIK3, SLC11A2, SLC12A1, SLC12A4, SLC16A9, SLC19A1, SLC25A13, SLC26A2, SLC38A2, SLC43A3, SLC6A2, SMAD5, SMC5, SMPD1, SMURF1, SNRPN, SNTG1, SOAT1, SON, SORBS2, SORCS2, SPATA13, SPATS2L, SPNS3, SPTBN1, SPTLC3, SRCAP, SRRM3, SSBP2, SSH1, SSR3, ST8SIA6, STIM1, STK17A, STK31, SUPT6H, SUSD6, SVIL, SYNE1, SYNE2, SYNPO, SYNPR, SYTL3, TBC1D4, TBCD, TBXT, TEAD4, TEFM, TEK, TENM2, TENM4, TESK2, TET2, TGFBR2, TGFBRAP1, THADA, THRB, TKFC, TLK1, TLR1, TM9SF1, TMC7, TMEM135, TMEM168, TMEM256, TMEM33, TMF1, TMPRSS2, TMTC2, TNFRSF11B, TNIK, TNIP1, TNS3, TNXB, TOP2A, TOX2, TP63, TRAPPC9, TRIO, TRIOBP, TRIP12, TRPC4, TRPC6, TRPS1, TTC14, TTC33, TTC39A, TTF2, TUBE1, TUBGCP3, TWIST1, UBAP1, UGT2B11, UHMK1, ULK1, ULK4, UNC5A, UPF2, USH2A, USP42, UST, VARS2, VAV3, VCAN, VEGFA, VHL, VIT, VWA1, VWA5B1, WDR33, WDR47, WDR62, WDR7, WHR1, WIPF1, WNK1, WT1, WWOX, ZBED8, ZFAND4, ZFHX4, ZKSCAN1, ZNF226, ZNF248, ZNF292, ZNF300, ZNF354A, ZNF407, ZNF652

Column: mmc7.xlsx-Supp_table_6-Supplementary_Table_6_List_of_35_EC-specific_mtCN-CpG_genes_identified_in_both_asthma_data_sets_GSE4302_and_GSE63142_at_FDR_0_1
Genes (35): ACHE, AGPAT4, AKAP12, ALOX15, ATL3, CAPRIN2, CDK14, CXCL14, CYP2J2, DAPK3, DNAH5, FAM110C, FHOD3, HOMER2, IRS2, ITPR1, LMF1, LRRC8D, MAGI1, MEF2C, MUC5B, NBL1, NPAS3, NPHP4, NTRK2, PCDH17, PIEZO2, PPP1R9A, PTPRH, PTPRM, SHISA2, SLC25A27, STEAP4, TBC1D16, ZBTB46

Column: mmc4.xlsx-Supp_table_3-Unnamed_1
Genes (146): ACSL5, ADAM20, ANKDD1B, AOAH, APOL1, APOL2, APOL6, ARHGAP15, B2M, BHLHE41, BIN2, BTN3A1, BTN3A2, BTN3A3, C10orf143, C19orf33, C1GALT1C1L, CASP1, CASP7, CCL5, CD226, CD74, CD96, CELSR1, CFB, CLDN34, COBL, CTSO, CXCR6, DDX60, DMGDH, DNAJC14, DOCK10, DTX3L, ENC1, EPSTI1, ERAP1, ESCO2, GALNT2, GBP1, GGH, GIMAP7, GPR171, GZMA, H2BC12, HELLS, HERC6, HFE, HLA-A, HLA-B, HLA-C, HLA-DMB, HLA-DOA, HLA-DRB1, HLA-DRB4, HLA-E, HLA-F, HLA-G, HS6ST2, IFI16, IFI27, IFI27L2, IFI44, IFI44L, IFI6, IFIH1, IFIT2, IFIT3, IFITM1, IFITM3, IKZF3, IL15, IL2RG, IRS4, ITK, KLRC1, KLRC4-KLRK1, KLRD1, LAMP3, LAP3, LGALS3BP, LMNB1, LOX, MAN2A1, MTDH, MX1, MX2, NMI, OAS1, OAS2, OR56B1, PARP12, PARP14, PARP9, PBOV1, PLAAT4, PLSCR1, PRF1, PRRC2B, PSMB8, PSMB9, PSME1, PSME2, PTPN22, PTPRC, PYHIN1, RIGI, RPL10A, RPL30, RPL35A, RPL4, RPL41, RPS18, RPS8, RTP4, SAMD9, SAMD9L, SAMHD1, SELPLG, SGK2, SH3PXD2A, SLAMF6, SLC2A13, SLC5A8, SLC7A1, SNU13, SP110, SP140, STAT1, STAT2, TAP1, TAP2, TAPBP, TCIRG1, TMEM131L, TMEM140, TRIM21, TRIM5, TRIM9, USP18, WARS1, WDFY1, XAF1, ZBTB7C, ZDHHC4, ZNFX1

Column: mmc5.xlsx-Supp_table_4-Unnamed_1
Genes (57): ANKDD1B, B2M, BHLHE41, BIN2, BTN3A3, CASP1, CFB, DDX60, DNAJC14, DOCK10, DTX3L, ENC1, GALNT2, HLA-B, HLA-C, HLA-E, HLA-F, HLA-G, IFI27, IFI44L, IFIT3, IFITM1, IFITM3, IKZF3, ITK, KLRD1, LMNB1, LOX, MAN2A1, MX2, NMI, PARP14, PARP9, PLAAT4, PLSCR1, PRF1, PSMB8, PSMB9, PSME1, PTPN22, PTPRC, PYHIN1, SELPLG, SH3PXD2A, SLAMF6, SLC2A13, SLC5A8, SP110, SP140, STAT1, TAP1, TAP2, TAPBP, TMEM131L, TRIM9, USP18, WDFY1

Column: mmc3.xlsx-Supp_table_2-Unnamed_2
Genes (648): AACS, AAGAB, ABCC9, ABCG2, ABHD5, ABLIM1, ACER3, ACOXL, ACP1, ACTN1, ACTN4, ACYP2, ADARB2, ADCY6, ADCY9, ADGRL3, ADK, AFDN, AFF1, AGPAT4, AIFM2, AKT3, ALDH7A1, ALKBH8, AMBP, AMBRA1, AMD1, ANK2, ANKRD11, ANKRD22, ANKRD44, ANKRD62, ANXA4, AOPEP, AP1S3, AP2A1, APOBEC3B, APP, APPL2, ARFGEF3, ARHGAP15, ARHGAP18, ARHGAP21, ARHGAP22, ARHGAP31, ARHGEF18, ARHGEF3, ARID2, ARID3A, ARID5B, ARL3, ARSB, ARSJ, ASPH, ATL1, ATL2, ATOSA, ATP10B, ATP6V0E2, ATP8A2, ATP8B1, ATXN1, ATXN2, AZIN2, B3GNT3, BAD, BAIAP2, BAZ2B, BBS2, BCAS4, BCL2, BCL2L11, BICC1, BRINP2, BSN, BTBD17, BTBD3, C11orf16, C11orf65, C4BPA, C4orf36, C7orf25, C9orf152, CA7, CABLES1, CACHD1, CACNA2D2, CACNA2D3, CACUL1, CADPS2, CALD1, CALR3, CAST, CBR3, CCDC80, CCS, CCSER1, CD302, CD69, CD96, CDC14B, CDC42SE2, CDC6, CDK12, CDKAL1, CEP164, CEP170, CERCAM, CFTR, CGA, CGN, CHST11, CIART, CLEC2D, CLINT1, CLN8, CNRIP1, CNTF, COG6, COG7, COL11A2, COL17A1, COL28A1, COL5A1, COMMD1, COQ7, CORIN, CORO1C, CPA3, CPLANE2, CPQ, CPT1B, CREB3L4, CREBBP, CRK, CSDE1, CSF3, CSNK1E, CSRP1, CSTA, CTDSPL, CTNNBIP1, CTNND2, CUEDC1, DAOA, DCAF5, DDAH1, DGKD, DIP2A, DLG4, DNAJC16, DNAJC17, DOCK10, DOCK2, DOCK4, DOCK5, DOCK9, DOK6, DPH6, DPP10, DPYSL3, DSTN, DTNA, DZIP1L, EBF1, ECHDC1, EFCAB12, EFHD2, EFNA5, EHF, ELL, ELP4, EMC3, ENC1, ENKUR, ENOX1, EPC2, EPG5, EPHA3, EPHB2, EPS8L2, ERC1, ERI3, ERICH1, ERN2, ESRRG, ETV6, EVA1C, EXOC4, EXT2, F11R, FAF1, FAM110A, FAM163A, FAM178B, FAM185A, FAM20A, FAM222B, FAM78B, FARS2, FAT3, FBLN7, FBXL14, FBXL7, FBXO34, FCGRT, FCMR, FECH, FGA, FGB, FGF12, FGFR1, FHL2, FILIP1, FILIP1L, FNDC3B, FNIP2, FOXK2, FOXP1, FRMD4A, FSTL4, FTO, FXR1, GABPB1, GATAD2A, GCLM, GDF6, GIT1, GLDN, GLIPR1L2, GLIS3, GMDS, GNAI3, GNAQ, GNE, GPBP1, GPLD1, GPR161, GPSM2, GPX8, GRHL2, GRIA4, GRM7, GSDMC, GTF2A1, GTF2B, GTF2F2, GULP1, H1-0, HDC, HECW2, HEXB, HEY2, HHAT, HHLA2, HIF3A, HIPK2, HLCS, HMCN1, HMGA2, HNRNPR, HOMER1, HS3ST1, HS3ST3B1, HSP90AA1, HSPBP1, IGLON5, IL10, IL15RA, IL20RA, IL20RB, IL5RA, IQGAP2, IQSEC1, IRX3, ISOC1, ISX, ITFG2, ITGA2, ITK, ITM2B, ITPKA, KANK2, KAT6B, KCND3, KCNJ15, KCNJ6, KCNMA1, KDM2A, KIAA1217, KIAA1549L, KIAA1671, KIF3B, KLF12, KLF5, KLHDC1, KLHDC4, KLHL23, KRTAP19-3, LAD1, LARGE1, LCORL, LDHB, LDLRAD4, LEPR, LGMN, LHFPL2, LIMCH1, LIN7B, LIN9, LMNTD1, LMO7, LPAR1, LPAR3, LPCAT2, LPP, LRBA, LRIG1, LRP2, LRRC17, LRRC2, LRRFIP1, LSM11, LSM2, LSM4, LTBP1, LYN, LYPD1, LYPD6, LYRM9, LYSMD2, MACROD2, MAP3K14, MAP3K3, MAP3K4, MAP4K2, MAP7, MARCHF10, MARF1, MBD6, MCF2L, MCF2L2, MECOM, MEIS1, METTL25B, MFF, MMP14, MPZL2, MRPL28, MRPL44, MRPS28, MSL2, MTHFR, MTMR3, MTSS1, MTURN, MYB, MYH11, MYH14, MYO16, MYO9A, MYOM1, MYOM2, NAA16, NAPEPLD, NCAM1, NCK1, NCOA3, NCOA4, NCS1, NDRG1, NDST3, NEDD9, NEK7, NFIA, NFIB, NFKBIZ, NHEJ1, NKAIN2, NME7, NMRK2, NOTCH4, NPLOC4, NPM2, NR2C2, NRG1, NSMCE2, NT5C2, NT5DC1, NUAK1, NUMA1, NXN, NXNL2, OAT, OAZ2, OPCML, ORC2, OSBPL6, OXR1, PADI1, PAFAH1B1, PAK1, PANK1, PARP14, PARVA, PCARE, PCDH20, PCDH9, PCED1B, PDE4B, PDE4D, PDPN, PDSS2, PDZD2, PDZRN3, PER1, PER2, PEX11G, PFDN1, PGAP4, PGBD5, PGPEP1, PHF11, PHYHIPL, PIK3R1, PIK3R5, PITPNC1, PKDCC, PKIG, PLD3, PLEK2, PLEKHA5, PLEKHA8, PLEKHB2, PLEKHG3, PLPP3, PLXDC2, PNKD, POLR1D, POLR1G, PPP1R1B, PPP2R1A, PPP2R3A, PPP4R4, PPT2, PRKAG2, PRKAR1A, PRKCA, PRKCH, PRKCZ, PRKD3, PRMT6, PRORP, PRPSAP2, PRRT3, PRRX2, PSEN2, PTGR2, PTPN13, PTPN22, PTPRK, PTPRN2, QKI, RAB34, RAB8B, RABGAP1L, RAC1, RAD51AP2, RAD51B, RAPGEF4, RASGRP1, RASSF3, RASSF6, RBFOX2, RBMS2, RBPMS, RERE, REST, RGS17, RHOH, RHPN2, RMI1, RNF133, RNF135, RNF216, RNF220, ROBO1, RPP25, RPS6KB1, RRAS2, RTKN, RTN4, RUNX2, SAMD3, SAV1, SBNO2, SCML4, SCNN1A, SCNN1B, SDK1, SDR16C5, SEC14L1, SEPTIN9, SERPINB13, SERPINE2, SERTAD2, SET, SETD3, SGK1, SGPL1, SH3BGRL2, SH3BP4, SH3PXD2A, SH3RF1, SH3RF2, SHANK3, SHC4, SIK2, SIL1, SKAP2, SLC11A2, SLC16A11, SLC16A5, SLC22A5, SLC24A3, SLC25A25, SLC2A14, SLC39A11, SLCO3A1, SMAD3, SMARCAL1, SMOC2, SMPDL3A, SNX11, SNX27, SORBS2, SOS2, SPATA18, SPATS2, SPATS2L, SPOCK1, SPOPL, SPPL3, SPRY1, SRCIN1, SRGAP1, SSBP3, SSH1, ST6GAL1, STK38L, STRA6, STYK1, SUCNR1, SUGCT, SULT1E1, SV2C, SYNE2, SYT1, SYT9, TAB2, TACC1, TACR1, TAF4, TAF4B, TAOK3, TBL1XR1, TCF12, TCF4, TES, TESPA1, TGFA, THBS1, THRAP3, TJP1, TJP2, TK2, TLK1, TMEM121, TMEM135, TMEM154, TMEM161A, TMEM237, TMEM260, TMEM63C, TMEM91, TNFRSF10B, TNFSF13, TOX, TPBG, TPM1, TRAF3IP2, TRAF4, TRAM2, TRAPPC9, TRIM44, TRIM9, TRPC4, TSKU, TSLIG3B, TSPAN4, TTC13, TTC17, TTC21A, TTC23, TTC7B, TUB, TXNRD2, UBASH3B, UBE2Q1, UBE3B, UBE3D, UBR3, UBR4, UGCG, USP2, USP31, USP32, USP40, USP43, VAMP5, VAPA, VARS2, VAV2, VAV3, VCL, VEPH1, VGLL4, VPS13C, VPS13D, VTI1A, VWC2, VWF, WASF2, WDR35, WDR7, WDSUB1, ZBP1, ZBTB18, ZC3H12C, ZDHHC7, ZMYND8, ZNF143, ZNF219, ZNF282, ZNF311, ZNF507, ZNF572, ZNF827

Column: mmc8.xlsx-Supp_table_7-Supplementary_Table_7_List_of_75_EC-specific_mtCN-CpG_genes_identified_in_COPD_dataset_GSE11906
Genes (75): A2M, ACER3, AGPAT3, AHRR, AKAP12, APLP2, AVEN, BAG3, BCAT1, BCL2L15, CANX, CD109, CD36, CDH2, CORO1C, CSTA, CTBP2, CTTNBP2NL, CXCL14, DIP2A, DMPK, DSE, ELFN2, F2RL1, FAM110C, FBXL7, FRY, GMDS, GPX2, GSS, ICA1, INPP4B, ITGA6, ITSN1, KATNB1, LYN, MACROD2, MARCHF3, MB21D2, MCF2L, MUC5B, NFE2L3, NKX2-8, PALM2AKAP2, PAX1, PHACTR3, PKNOX1, PLD4, POLR1E, POMGNT1, PTPRG, PTPRH, RAB30, RAB38, REPIN1, RFFL, RFXANK, SCEL, SEMA5B, SGK1, SMAD6, SPTBN1, SSR3, STOX2, TDRD3, TENM4, TIMP2, TM9SF1, TRIOBP, URI1, VCAN, WSB2, ZFP69B, ZNF57, ZNF827
